Paper: PMC9155932
Gene lists read by software from the paper's tables and supplementary files (Rummagene). Names were converted to human gene symbols, whatever the organism studied; row order is not kept.

Column: JO2022-1734049.nxml--Genes_implicated
Caption: for annual mammography are unclear [54]. Gene mutations implicated in MaBC are listed in **Table 1**  Gene mutations implicated in MaBCBRCA2BRCA1CHEK2PALB2ATMNF1
Genes (6): ATM BRCA1 BRCA2 CHEK2 NF1 PALB2
